Source: Rummagene, which extracts columns of genes from supplementary tables. Genes are given as human symbols even where the study used another organism, and not in the table's order.

Genes (6): ADH4, ADH1C, ADH1B, ADH6, ADH1A, ADH5
Column: ott-10-3719.nxml--Gene_expression
Caption: that a high expression of ADH1A (adjusted P=0.037, adjusted HR =0.627, 95% CI =0.404–0.972; **Table 2**)  Associations between ADH genes and OS in PAAD patientsADH1ALowHighADH1BADH1CADH4ADH5ADH6

Paper: PMC5533474
